Paper: PMC6524193
Source: Rummagene, which extracts columns of genes from supplementary tables. Genes are given as human symbols even where the study used another organism, and not in the table's order.

Column: AMS-15-36489.nxml--Gene_name
Caption: down-regulated 10 mRNAs involved in cervical cancer progression are listed in Tables I and **II**  The top 10 down-regulated mRNAs in cervical cancer progressionCRISP3CRISP2RPTNUPK1AZBED2LCE3DCRCT1KRT2EPB41L3GYS2
Genes (10): KRT2, ZBED2, GYS2, UPK1A, EPB41L3, CRISP2, LCE3D, CRCT1, CRISP3, RPTN
